Paper: PMC11186768
Gene lists read by software from the paper's tables and supplementary files (Rummagene). Names were converted to human gene symbols, whatever the organism studied; row order is not kept.

Column: 41591_2024_2979_MOESM1_ESM.pdf-9-Marker
Genes (8): CD86, CD19, TNFRSF9, FUT4, CD8A, CD14, FAS, CD33

Column: 41591_2024_2979_MOESM1_ESM.pdf-10-Marker
Genes (16): CD14, CD69, CCR7, CXCR3, CD274, CD19, FAS, CD8A, CD28, CD27, ENTPD1, PTPRC, CCR4, SELL, CX3CR1, CD4
